Paper: PMC11714383
Gene lists read by software from the paper's tables and supplementary files (Rummagene). Names were converted to human gene symbols, whatever the organism studied; row order is not kept.

Column: main.nxml-Table_1-Gene_name
Genes (13): BCL6B, PCDH7, FYN, PPP1R15A, IER3, PLAUR, DUSP1, ZEB1, APOLD1, ICAM1, WSB1, RHOJ, SOCS3
